Paper: PMC5348369 (part 1 of 2)
Gene lists read by software from the paper's tables and supplementary files (Rummagene). Names were converted to human gene symbols, whatever the organism studied; row order is not kept.

Column: oncotarget-07-80967-s003.xlsx-Sheet1-Unnamed_10
Caption: of supporting reads and gene and exon annotations for these circRNAs are provided in **Supplementary Files S2**
Genes (1838): FN1, CHD6, PDE1B, AP2A2, CNPY2, NUDT9, CLSTN3, RPL13A, DNAJC2, LACRT, TACC2, PLPP5, VTA1, EPCAM, SF1, TIAL1, ZNF594, ACTN2, HSPA12A, TM9SF4, ELK1, RBBP6, LPCAT3, NES, NTF3, AKR7A2, SNX13, PRPSAP1, DAGLB, COQ8A, P4HB, TMEM243, HERC1, UBXN11, REST, SH3GLB1, WFS1, ZFYVE26, RAB10, EVPL, COX7B, DLG1, HEXIM1, RNASET2, MLF2, AGL, SEMA3C, COL6A3, ALDH6A1, COL8A1, EML4, FLNC, ITPR1, NUCB1, FAM168B, RTF1, PRKDC, CDC42BPB, MAPRE1, REEP5, LIG3, MACROH2A2, PPP1R1B, SMARCC2, PAN2, SLC35B3, FDCSP, GRINA, ACSL4, CLK1, XPC, GJA1, DKK3, NCBP1, ARHGAP35, CADM1, GORAB, C1orf122, TBC1D16, TACR1, SPAG5, ZNF267, LDLRAD3, BCAM, EGR1, TMEM263, CNOT8, RACK1, DCTN2, SEC62, PSMB4, APH1A, ZNF7, SKAP2, PRPF40A, PSMD7, PEX11B, CBLB, ZNF213, RBM10, JMJD1C, GLO1, FLOT2, SPTAN1, CDR2, NCAPD3, DDIT4, VPS36, ZNF436, NPNT, ZNF214, RPL8, PGRMC1, RPN1, KCTD3, LRATD2, PATJ, SLC11A2, COL5A2, INSR, EMP2, PDLIM7, FBXO9, NR4A1, DGCR8, C6orf62, SACS, PTPRT, ZBED4, LDHA, SMTN, CLEC14A, LSR, SIN3B, NNMT, PRPF38B, RIN2, WHRN, LTA4H, COX8A, HLA-DRB1, SEC61A1, DDX60L, TXN2, SYAP1, PRDM2, CRISPLD1, POMT1, CALU, CLSTN2, CAVIN2, TINCR, IGFBP2, CCND1, PRRC2C, LTBP3, CLMN, BTG1, FBH1, MAP4K5, GOLGB1, MAST4, ZMIZ1, EIF4G1, KDM2A, LCA5, FKBP10, R3HDM4, SETBP1, DHCR24, SEMA3G, ZNF638, TPR, AHI1, ABCC3, SRRM2, GDI2, PODN, CRABP2, UBE2E3, PDCD10, PAF1, MYO1C, PALS1, FGGY, FASTK, TMEM115, LGR4, ABHD11, BRD10, PHLDB1, SMUG1, LYSMD3, RABL6, SH3BGRL, APOC1, CCDC117, DYM, VCL, CBX7, HLA-A, DIAPH1, PCDH12, CDV3, LAMP2, MAFK, PRPF3, STOM, ZFP36, LPCAT1, TTC9, SELENOH, ABCD3, ESRP2, SEC24A, CCNA2, ATF5, ANAPC16, PSMD3, CD63, BRF1, SOD1, BHLHE41, PODXL, CREBRF, KRT1, MGAT2, CA12, SLC40A1, CTTN, DDX24, CAPN2, WBP11, SDC2, NSMCE2, RBM3, ABCA3, U2SURP, HMOX1, COMP, ARHGAP12, SYNE1, TRAPPC9, STAT1, ADAMTSL3, DDX21, MYL6, GAS7, TIMM10, FNDC3B, HSBP1, FAU, MTFP1, TRH, GBP1, PRR16, CYB5A, UBR2, COPE, ARHGAP32, GGCX, DNPEP, LRCH1, NUAK1, RXRA, APMAP, FHL3, CNOT1, RER1, PTMS, RGMA, DERL1, DDX17, LASP1, PTGFRN, MBD6, CHGB, KDM3A, FMOD, IQGAP1, OPLAH, NPDC1, GUCD1, PBRM1, HECTD4, SCUBE2, PI3, SACM1L, CD320, C17orf58, HLA-C, TRIO, C9orf78, RAB7A, RNF135, PPIF, IWS1, CRISP3, FTSJ3, SUN1, CAPNS1, ABRACL, SIPA1L1, CTNNB1, UCKL1, MUC4, PIH1D1, ESR1, CELSR1, CITED4, ARGLU1, SHANK2, OAS1, MYEOV, MYB, TRPS1, SLC35B4, S100A14, GDPD5, CPSF7, STING1, WAC, MT-ND4, RNF130, SLC25A44, DNAJB12, BCL3, TNS1, ITGB7, ARHGEF16, ATP6V1H, ITGAV, MRPS7, RBM25, SCAPER, DNAJB11, ALDH3B2, PLXNB2, CD44, CC2D2A, ECE1, FXYD3, ATG2B, STAT3, CAPRIN1, TMEM109, CYB5R1, MAP3K1, ACTN1, MCCC1, RAB5B, KHDRBS1, NID1, STK25, USP16, LRRC8A, RPAP3, KLF13, CCDC51, ZBTB10, CFL1, SMAD2, HIF3A, GSK3A, CTNNBL1, TNXB, DZANK1, NRM, SERPINF1, NBPF10, SRSF5, HLA-DOB, ERLIN2, PSIP1, TSC22D3, YPEL5, CACNG4, MYO5B, SRSF11, ANKRD52, ADIPOR2, SUCLG1, CD177, SHISA5, RTCA, KDELR1, MED22, LRP1B, ABHD2, USP25, RTKN, LCOR, SYNCRIP, ARPC2, CD52, SH3D19, SLC33A2, COL1A2, NEK1, SUMF1, VAC14, AHDC1, CARTPT, RPL36, ACTG1, SLC30A8, WNK2, PXN, FRA10AC1, BNIP3L, MTR, FBLN1, FUS, DDR1, MFGE8, SEC23IP, CD68, MEGF6, DENND5A, KLHDC4, GLI3, DNAJB2, POMGNT1, PLPP6, TCEAL4, TBC1D25, CCP110, CCAR2, CES2, TCF25, RTL8C, BTBD2, USP9X, PTPN1, TMED7, BMPR2, PIK3R3, GANAB, KCNK5, WDTC1, ECM1, DCDC2, LARP4B, GGA2, ZNF112, PRRC2A, ATP6V1C1, TPGS2, S100A4, CCAR1, CAVIN1, HECTD1, NUCKS1, SYMPK, KCNE4, LTF, PECAM1, TBL2, UQCR11, CUL7, AOC3, RFXANK, MINK1, TPD52L1, SERPINH1, LONP2, DGKD, MIB1, GRN, AMFR, COQ9, ADAR, NBN, DAXX, TMEM147, MGAT5, KLHL20, CCT7, MANSC1, TOP2A, B2M, CHAD, PDXDC1, SCD, ZNF649, MBOAT2, SERF2, CD164, HIF1A, TOP2B, PARP3, TACC1, PPP1R21, FBXL12, MAP4K4, BHLHE40, ADIRF, ZMAT2, SEC22B, GOLGA4, ATP5MC2, MTREX, CCN2, PYM1, SCCPDH, ELP3, DYNC1H1, FUBP3, STC2, OGT, ART5, ZNF76, RNF139, STK10, TNFSF13, HSPA8, MYH10, CRY2, RAB13, EDF1, PTPA, SYNRG, CCDC97, TNNI1, AZGP1, PLOD1, OLFM4, LAMA4, KEAP1, C3orf52, LUC7L, HLA-DMB, CMTM6, DPP7, AKAP12, RSL1D1, NAV1, EHMT1, ACP5, XTBD1, FAF2, SLC39A6, F11R, CLEC3B, SVIL, QSOX1, WDR70, NME4, RRBP1, HID1, DGKA, TNIP1, DUSP22, UBP1, IFI27, NAA50, KTN1, APP, UBALD2, LDHB, NAT10, CNPY3, H1-2, ADAMTS1, CLIC1, ASAH1, AKAP11, IL13RA1, RMND1, NOTCH3, ATP5F1A, ACSL1, AUTS2, PPFIA1, NME1, REPIN1, PITHD1, UBE2G2, HMG20A, AKR1A1, CLIP1, TSC2, DAP, GPD1, LEMD2, TBC1D9, NCAPD2, SOCS3, KLF11, CBLL1, DLC1, CXXC1, PSAP, CYP4Z1, RAB31, PPP4R3B, SLC44A4, ACKR3, LAP3, CHCHD5, CD2BP2, EEF1AKMT2, NUP210, TECR, TCF3, LY6E, TEX15, EMC1, EEF1A2, TRPC4AP, PYGB, SETD2, SCP2, PSENEN, LARP1, PDZD8, ITGB1, CSRP1, ZFP36L2, BLCAP, PAFAH1B1, ATN1, MTCL2, PFKM, COL12A1, KPNA4, ADCY7, DR1, FDFT1, ABAT, SEC16A, NECTIN1, SNRPD2, DHRS2, DNAJC13, SCAF4, MINDY1, PACSIN3, ARHGAP6, TMEM9, CHRDL2, BLOC1S2, DNMBP, SPATA20, TSPYL5, LYPD3, ARHGEF12, PPP1R15A, NEU1, ZNF678, H3-3B, HLA-DRA, DUSP1, SENP2, STX8, TMEM63A, RPAP1, DEDD2, NDRG2, ATRNL1, PAK4, EPB41L1, BGN, HSP90B1, MCCC2, UBTF, MYL9, EEF2, HYOU1, SORBS3, CTDSP2, SF3B2, ERBB3, CLN6, PLEKHB2, MRPS18B, CMAS, UBD, ADAMTS2, SUSD2, NAPRT, SYNM, DMBT1, HNRNPU, CALM2, HLA-E, NAT9, FBXW11, BBX, PTPN6, LAMB1, ZBTB7A, CRAT, EIF4G2, NEB, CYB5D1, TBC1D5, RADIL, ASH2L, NHERF1, RAF1, ABHD12, CFAP36, DAG1, NFE2L2, SPTBN1, SP1, NISCH, SYNJ2BP, TLN1, CTSK, COL2A1, HSP90AB1, C1QTNF7, DHX16, CD74, DNAJC10, NCALD, ARID4B, COL17A1, H2AX, WDR7, NADSYN1, FADD, MYH9, TFF1, SLC38A1, LGALS3, AQP1, MUCL1, TMEM184B, TOP1MT, HEXA, BCL2L2, ASXL2, ZSCAN32, HNRNPF, TBX3, ARHGEF2, EMSY, CCDC12, CCDC88B, KLF6, MGA, TCEA2, TAPBP, APOD, VAMP8, MRPL18, PPM1H, CHGA, TXLNA, B4GALT1, PSEN1, TIMP2, DDX42, ANKRD30A, FYN, TMEM47, POP5, VPS41, SFPQ, PRKACB, DNMT3A, MRPS2, PUM2, SELE, RPL4, GDI1, NDUFA8, KRT10, ATG5, CD163, DGUOK, LSP1, PSMD13, CIDEB, EIF3A, ANXA2, CYP4F22, GIMAP4, ERBIN, ST14, PHGDH, CPB1, ARL6IP5, MDK, TPP1, CLU, CRISPLD2, RBM12B, PTPRF, CLTC, TBC1D8, GREM1, CTSZ, MAU2, MAP3K9, NUCLEOLIN, GTF3C1, COL4A2, TFE3, MGME1, ALDH1L2, PHF20, ARHGDIB, LGALS3BP, TFAP2C, GOLM1, KPNA6, MTG1, RPS19BP1, CNN3, IGFBP3, SLC25A12, ARL8A, PLEC, PPP4R1, PALMD, MVP, SERPINA1, ZNF410, SNX19, MYH11, PCNX4, ZNHIT6, TNFRSF12A, RARG, L3MBTL2, NKTR, RGS5, STEAP4, IREB2, PSKH1, AR, ABCE1, ALDH9A1, RIOX2, RPL30, GUF1, SH3BP4, NOLC1, CCNK, C3, UBE2Z, PLK2, GOLPH3, PGLS, FBXO46, BTN3A1, UBR4, MDN1, VCAN, KAT6B, IVL, OAF, ATP1B1, RNF26, LMAN2, GSTT1, LRRK1, FER1L5, SBSN, HSPA5, CXCL14, NCOR2, YWHAB, FOSB, IGFBP5, SGPL1, DEGS1, WDR43, GASK1B, RAB1A, FLOT1, MREG, CDK5RAP1, ITPKB, PERP, PRRC1, RPL11, CXCL12, SYNPO, WNK4, PPP2R1A, THBS1, TCN2, APLP2, ANXA1, UBOX5, UGDH, EIF2B2, PSMC2, AARS2, TRIM3, TMEM168, ZNF395, PGGHG, LCMT1, SLC9D1, AJUBA, ZBTB40, SPON2, BTF3, NRXN3, EFTUD2, NUCB2, EGLN1, LIPE, ZDHHC6, MNMIP1, NEMF, KRT19, GIMAP8, NINJ1, CEACAM6, BPTF, COPG2, LRP5, ITPRID2, HLA-DQA1, ZDHHC3, CDKN1A, NECTIN2, CARD10, PRKAR1A, KIF24, SLC23A2, LRIG2, SDF2, VTCN1, GFRA1, ANKRD12, ANKZF1, SNX27, SORBS2, CIB1, SRSF1, ZC3H6, CLCA2, SRSF6, NAT1, DENND1B, RNPEP, LGALS1, PRICKLE2, JTB, SLC1A5, ZNF343, SMAD1, VASP, ISCU, SYNGR2, GSPT1, ACTA2, MAN2B1, RHOA, HMGB2, AP2S1, CAPN1, LAMA2, MCL1, AHNAK2, TMEM14C, CDC42BPA, DNAJC14, DIABLO, SNU13, RPL18, TSPAN7, EXOC3, CPD, ATXN2, ADCK2, USO1, TPD52, AFF4, SGSM2, ASPH, THRAP3, WDR33, UBE2V2, IRF1, CTSD, DDX1, EXTL3, HS6ST3, SAMD15, LIMK2, SCAF11, MITD1, AP3M1, HOXC4, DDRGK1, GAA, CAST, MKNK1, TM4SF1, KIDINS220, VIM, CSTB, CYTIP, SCGB2A2, SHMT1, HDLBP, PARD3, CD47, DDX23, VAMP7, EXT1, PTN, CCT3, MVK, MGAT1, DVL3, GDAP1, TEX2, TSPAN1, ABITRAM, PRPF19, UBE2G1, PDS5A, APOE, SUPT6H, SEC24C, DFFA, FLG2, SMARCD3, MTMR3, PLCE1, APBB1, ARF3, HIPK2, MELK, CANT1, RABEP1, FBXO32, LAMP3, TUG1, ACTA1, ALDOA, NEDD8, BRK1, CTNND1, CCNB2, DCN, RNF157, PPT1, A2M, RALA, BAG1, SERPINA3, COLEC12, CDC34, ATP5ME, POLR2E, LRRC59, SNRPD3, PLOD3, DCAF6, COL11A1, NDFIP1, ARFGEF1, KIAA0040, BAG6, DUSP4, ANXA6, CHIT1, KIF3A, PEA15, CYP1B1, CD300LG, PRRT1, MACROH2A1, NBR1, ZMYND8, PRPF31, MTMR4, ZNF629, TMEM50A, PHF1, RANBP9, PPDPF, HGSNAT, KCNC3, GPR146, BECN1, PRCP, PEX19, SRPK2, MERTK, COX16, DYRK4, PREX1, ZNF219, GNPAT, SKIC8, PRELP, CHID1, GAB2, TNFRSF1B, MGP, CREG1, ITPR3, PALLD, CD1E, RNPEPL1, NPTX1, MAP3K13, ENPP1, CST3, COL4A1, SLC6A6, ZDHHC5, HLA-B, TMEM161B, BMPR1B, SH3BGRL2, SYNE2, MICAL2, CLTB, SERINC5, CIZ1, SNRPD1, TASOR2, SCAMP3, ACKR1, ANKMY2, CPXM1, ROR2, JUP, TFAP2B, PI4KB, ENO2, MX1, HBB, FASN, ST3GAL1, ABCB6, KIF13A, ZNF160, TLE5, SON, EHD1, POLR2A, VEGFA, MUC16, SRCAP, CMTM4, DOCK1, GOSR2, PELP1, MMP14, STRIP1, LCP1, ENTREP1, SUZ12, AGR2, WDR83OS, CHERP, TRIM28, SPRYD3, CFB, SEC24D, POGK, PMPCA, CTSB, KIF3C, MARCKSL1, PEG10, FCGRT, PHF14, RNF13, ADAM15, NTS, SLC25A39, BET1L, SRSF4, GNG12, RNF213, KRT4, TRMT6, TBKBP1, IRF2BP2, EFEMP1, SORT1, PDGFC, GPSM1, CHD3, RBM26, S100A9, CALM1, HNRNPUL1, GRSF1, SNX18, FAM50A, GALNT11, TSPAN14, CNBP, IDS, STT3A, POSTN, RTL6, SEMA4B, SMARCC1, MT-ND1, SNAP23, MAOB, CRK, ANKRD36, NSL1, EWSR1, NDUFC2, KNOP1, MUC6, THSD4, MYH7, RAI14, TIMP3, PNKD, KLK5, PRAF2, RAD50, SSC5D, HLA-DQB1, CERT1, ZNF256, SLC25A6, RNMT, CNKSR3, SAFB, MRPL55, COX7A2L, TMEM25, PPM1A, ATOSA, WLS, FAM168A, SLC39A1, STX10, TNS2, CHIC2, SEPHS2, LHX6, CHMP4B, ACAP3, NCKAP1L, LZTS2, RPAP2, FBXO44, PCGF6, DNAJA1, PAIP2B, IFITM3, PHC3, LAPTM4A, CD2AP, IFI35, CD9, WASL, NSUN4, BLVRA, TERF2IP, FAM234B, G6PC3, SARAF, PARP10, GIT2, SDHD, PGR, ASH1L, SAT1, ZNF337, PHF3, VAMP2, STK39, TP53INP1, LMOD1, PSMC4, DCD, HTATSF1, PLIN4, PIP, ELMO1, ATP5MC1, MXRA5, PCGF3, DSP, TCF19, CA3, MUC5B, RALGAPA2, OTUB1, PRSS8, SNX17, PDCD11, PLP2, MBNL1, NPY1R, AXL, RAP1GAP, CCN1, TTI1, CRIP1, COL3A1, CENPB, CIDEC, TPT1, TOMM40L, TARS1, EXOSC10, SRPRA, EIF3D, ZDHHC11, GDPD3, STAG2, STMN1, CDC37L1, GNL1, CD24, AUH, SGMS1, GPD1L, TMED3, MAML1, TEK, SMC3, LRP2, SBNO2, CLCN6, AIP, TMEM54, GPRC5A, ATG9A, ADI1, LEP, MUC1, UBQLN1, ZMYM4, GBP3, CSDE1, TAGLN2, DDB1, COL1A1, CLSTN1, HDAC1, MUC2, SETD5, TM9SF3, LRRC45, NDRG1, KRIT1, METAP2, ANXA5, HDGF, PEX26, PRRC2B, WASHC5, NF1, HNRNPDL, STARD7, COL15A1, RAD23B, IFT43, ALDH2, ELN, TMSB10, MAGED2, ACTMAP, HMGCL, RAD51B, LTBP2, ZNF875, PTPN18, DAB2, MMP11, MTCH1, TGFBR3, ZFTRAF1, TCAP, ZNF544, FLYWCH2, YEATS2, ETS1, MSN, TK1, PUF60, BAG4, DCTN4, PJA2, KARS1, GLUL, JAK1, GNAS, IL27RA, ARHGAP26, PMP22, TBC1D1, CLEC3A, PROSER1, SYS1, EFHD1, RPS23, DSE, UBE2B, CLEC10A, CALM3, LTAP1, SLC44A2, PPM1G, MTUS1, PLEKHG5, PCF11, MMAB, CIMAP3, H1-0, CTCF, CNOT12, SCAMP2, ZMAT3, SF3B3, THUMPD1, EVL, CAPG, ATXN10, RAB2A, PRXL2B, TNPO2, SIN3A, TMED5, RHOC, DAP3, PIK3CB, RNF25, LBH, MANEAL, PPP1R12C, EHF, CD81, ELF3, ZNF468, STC1, NDUFAF3, CALML3, MCFD2, HOMER2, CLDN5, TMEM123, ANXA7, TRIM26, MDM4, SNCG, DOCK11, YPEL2, BBS1, SCNN1A, BAZ2A, HNRNPM, TLCD2, WRNIP1, SLC25A22, RAB22A, KDELR2, RPS11, USP22, RBFOX2, TRA2B, MYL2, KPNA2, PTPN4, SAMD4B, SLC35H1, XRCC5, ITM2B, BOD1L1, TACSTD2, UBA1, RUBCN, ATP9A, ZWINT, PRKAR2B, PILRB, CCT6A, MCAM, MORC2, CFAP97, TSPAN33, CALR, NTRK2, SLCO3A1, NDST1, MYC, MYBL2, DARS1, SDC3, IRF5, SNRNP35, RANGAP1, ACSS2, OS9, SPARCL1, XBP1, CREB3L2, BAD, VPS45, BUD23, BAG3, EEIG1, TIMP1, OLFML3, ANKRD17, SULF2, AP2B1, LUC7L3, TNFAIP8, SLC71A2, RFC2, ZZZ3, IFNAR1, SLC3A2, TCF12, HSD17B10, FBXO28, SFRP2, FAM13B, DGCR2, CHD4, ITM2C, SQLE, C1orf115, KCTD12, ARFGAP2, ACTR1A, BTG2, XPNPEP1, FBLIM1, GIGYF2, ADAM9, CASP3, HLTF, DNAJC17, ALDH3A1, CNOT9, TC2N, CSN2, EML3, LSM14B, TSNAX, HADH, FLII, GNAI2, PARP4, AP5Z1, FUCA2, URM1, ALCAM, WASHC4, MACF1, TMT1A, FLNB, STK4, HABP4, OSBPL10, GPC6, TFF3, VWA5A, GET1, TBC1D9B, NIPBL, ALKBH5, LIMA1, IGF1R, SP110, PAM, PPRC1, ECPAS, CDS1, KIF5B, MRPL12, ATP8B1, IFITM2, GATA3, THRA, ODC1, ZNF444, KDM1A, PSMD1, ZNF620, ZC3HAV1, HNRNPA2B1, HTRA1, ABHD16A, TENT5C, MTDH, IGHMBP2, GPI, AEBP1, ZFAND5, PRSS23, IL1R1, EIF2AK1, AP1B1, GATAD2B, DLG5, CAB39, CPSF6, EHHADH, UGP2, KRT5, CANX, EPHX1, ELAPOR1, ZXDC, DTX3L, TM9SF2, COL10A1, OPRPN, TOMM20, SSR1, AGPAT3, CLDN1, BIRC5, SLC24A1, PRDX1, DNAJC16, CERS2, CASK, MTOR, PKM, NDUFA2, ACTR10, ANTXR1, IFNGR1, NFX1, SDC4, GBP4, KLC1, RBM15B, AHNAK, UBR1, MTM1, COBLL1, ABHD14B, NSDHL, RDH11, TSR2, ODF2L, FOXO4, LIG1, PJA1, VAT1, GABRE, VAV2, ARIH1, ENO1, NCOA6, TMEM165, IGFBP6, DES, PTPRS, TNC, GSTP1, EZR, TET3, VDR, HNMT, HSPA9, SAE1, WASF2, HMGXB4, OSMR, ETV6, IPPK, YARS1, CFAP298, FBXL2, MYD88, DYNLRB1, MRFAP1, TAGLN, EIF3I, CD34, MTRFR, LPAR6, UCHL3, PLS3, CRYL1, RPN2, ZNF91, ADIPOR1, DUSP16, KPNB1, SLC38A2, CDCP1, LMNA, COL6A1, MIDN, LYZ, MRPL48, EPC1, PCYOX1, CAPS, TOR1AIP2, NUBPL, FXR1, POLR3H, VSIG10, PRRG4, CALD1, TPBG, ECHS1, HLA-DPA1, ZNF517, MYH2, BCLAF3, ZC3H7B, TAF15, HTT, MYOF, AGPAT1, ZNF292, TMBIM6, EDEM2, COX6C, RPTOR, ACSL3, RNH1, RHOB, KHSRP, SPARC, CNOT10, PLPPR2, IST1, DHX15, OAZ1, EXO5, PNN, ERBB2, HUWE1, SLC25A4, SPINT2, CCDC80, SRSF3, BST2, TGFBR1, FGFR2, AP1G2, PAQR4, TPPP3, IL4R, ARL3, LRRC8D, ZNF549, ZFP36L1, SHMT2, MAP4, AKAP17A, HDC, NKX3-1, ZBTB5, PRR5, CPT1A, KRT7, TMEM267, ZNF511, SRFBP1, LENG8, DROSHA, CASP14, NUMA1, ARHGAP5, MATR3, TSKU, DDX5, DNAL4, IGFBP4, MADD, CYP4F8, GNS, ARHGAP1, MAMSTR, HEY2, SLC43A3, PSMG1, DNALI1, GTF2F1, PPL, NANP, TTC39A, RNF181, APPBP2, SQSTM1, PCMTD1, PDCD6IP, EIF3H, GUSB, UBFD1, CREBL2, SPTY2D1, IRF6, GRB2, GET3, ZNF512B, PTPN14, EBNA1BP2, ERG28, GNB2, RNF167, AK5, MATN2, JUNB, SLC4A1AP, JAG1, RAI2, SNED1, PTP4A2, COL6A2, CGN, HLA-DMA, N4BP3, RAD23A, RBL2, DMAC2, FBLN5, UNG, BBS7, ATP6AP1, CCT2, NIPSNAP2, DPYSL3, CSNK1D, AARS1, GSN, NPRL2, SMIM14, RPL3, UBC, MACIR

Column: oncotarget-07-80967-s008.xlsx-GeneList-Unnamed_1
Caption: pathways. Pathway analysis results from open source toolkit WebGestalt [29] is also provided in **Supplementary File S7**
Genes (147): EPHX1, UGDH, IL13RA1, DNAJB11, MGAT1, ZMYND8, SERPINA1, TRPS1, COL4A1, SLC25A48, MLPH, CRIP1, ASAH1, LSM14B, CCDC117, SNX22, SQLE, AARS1, ITGAX, TPD52, SCAF4, XBP1, COL6A3, SYN1, TRA2B, SLC39A6, ERLIN2, SRRM2, COX7B, HTATSF1, TFE3, BNIP3L, PIK3CB, MAN1B1, CALM2, PTPN18, DSP, B2M, MYBBP1A, TIMP1, C4A, DDHD2, MAML1, TRO, COL2A1, CCAR2, PPIB, BHLHE40, COX6C, COBLL1, C4B, GNAI2, CANX, NUP88, EIF4A2, PLPP5, P4HB, POLR2A, PRSS8, PGRMC1, THBS1, ZC3H7B, ARF3, TRIM28, ATP5ME, EGR1, PPDPF, CLTC, CFAP298, COLEC12, TSPYL5, ARID4B, ARHGDIB, HSBP1, DDX23, MMP23B, CDK11A, IQGAP1, MOB1A, DYNC1H1, EPCAM, MX1, CDK11B, CTSB, COL3A1, RTKN, IGFBP5, BRD9, SYAP1, DYNLRB1, ITGAD, UBE2E3, ANKZF1, EIF3H, CA12, SMIM14, CHD3, FLNB, GRB2, CHD4, CES2, SLC25A6, EMG1, DLG1, FN1, NKTR, RABEP1, MMP11, LGALS3BP, ECI2, ST14, HNRNPU, PRAF2, RAD23B, CLU, TRIO, PLP2, BRF1, TCEAL4, SLC35E2B, LPCAT3, ATOSA, FASN, TM9SF2, APP, DDX5, ACTG1, ZNF629, SUMF1, EFHD1, MAGED2, RNF130, AK3, PRICKLE3, CHMP3, PTRH2, ASPH, PELP1, AGR2, CXCL14, CHMP4B, RNF103-CHMP3, SCCPDH, FDFT1, SERPINA3, ZDHHC11, HEBP1

Column: oncotarget-07-80967-s008.xlsx-GeneList-Unnamed_3
Caption: pathways. Pathway analysis results from open source toolkit WebGestalt [29] is also provided in **Supplementary File S7**
Genes (39): MGP, APP, MMP11, DAGLB, MACROH2A1, HGH1, CRIP1, TMBIM6, KDELR2, IFITM2, MROH1, ABCA3, CFB, POSTN, HLA-C, BIRC5, TOP2B, EIF2AK1, SLC9D1, HLA-DRA, WDR43, C12orf60, SLC38A2, PDCD6IP, CALM2, PRRC2A, LGALS3BP, SERF2, SOD1, GNAS, COL6A2, GPRC5A, SMAD2, WRNIP1, SCX, NRM, H1-2, COL6A1, MYH9
